Paper: PMC6156711
Source: Rummagene, which extracts columns of genes from supplementary tables. Genes are given as human symbols even where the study used another organism, and not in the table's order.

Column: mmc2.xlsx-Sheet1-Unnamed_1
Caption: Table S2. All lncRNAs used in the analysis workflow
Genes (419): AARS1, AATF, ABCF1, ABL1, ACLY, ACO1, ACSL4, ADAR, AGGF1, AGO1, AGO2, AGO3, AKAP1, AKAP8, AKAP8L, AKT1, ALK, ALOX5AP, APOBEC3C, AR, ARHGEF1, ASCC1, ATP5F1C, ATR, BCCIP, BCL11B, BCL2, BCL6, BCLAF1, BHLHA15, BMI1, BRCA1, BRCA2, BTG1, BUD13, BUD23, CABIN1, CALR, CCAR1, CCAR2, CCL5, CCNA2, CCNB1, CCNB2, CCND1, CCND3, CCNG2, CCNT1, CCNT2, CDC16, CDC20, CDC25A, CDC25B, CDC34, CDC37, CDK1, CDK19, CDK2, CDK4, CDK7, CDK8, CDKN2A, CDKN2C, CDR2, CDT1, CDX1, CEBPA, CEBPB, CEBPD, CEBPZ, CELF1, CENPE, CENPF, CHAF1A, CHEK1, CIRBP, CKAP4, CNOT7, CNOT8, COP1, CPSF6, CPSF7, CREBBP, CSTF2, CSTF2T, CTNNB1, DAZAP1, DDX1, DDX19B, DDX21, DDX24, DDX27, DDX28, DDX3X, DDX47, DDX5, DDX51, DDX52, DDX55, DDX59, DDX6, DEFA1, DGCR8, DHX30, DHX36, DKC1, DNAJC2, DNAJC21, DPP3, DROSHA, DYRK1A, E2F1, E2F5, EEF2, EFTUD2, EHMT1, EHMT2, EIF2S1, EIF2S2, EIF3A, EIF3D, EIF3G, EIF4A3, EIF4B, EIF4G1, EIF4G2, ELK1, ERBB2, ERF, ERN1, ESF1, ESR1, ESRRA, ETS1, EWSR1, EXOSC9, EZH2, FAM120A, FASTKD1, FASTKD2, FASTKD4, FGFR4, FIP1L1, FKBP4, FMR1, FOS, FOXC1, FOXJ2, FOXM1, FOXO1, FOXO3, FOXP1, FUBP3, FUS, FXR1, FXR2, G3BP1, G3BP2, GABARAP, GABPA, GATA3, GATA4, GATA6, GEMIN5, GRSF1, GRWD1, GTF2F1, H2AC6, HCFC1, HDAC2, HDAC3, HDAC5, HDGF, HIF1A, HIRA, HLTF, HMGA1, HNF4A, HNRNPA0, HNRNPA1, HNRNPA2B1, HNRNPAB, HNRNPC, HNRNPD, HNRNPF, HNRNPK, HNRNPL, HNRNPM, HNRNPU, HNRNPUL1, HOXB7, HSF1, HSF2, HSPB1, HSPD1, ID1, IGF2BP1, IGF2BP2, IGF2BP3, ILF2, ILF3, ING2, IPO8, JMJD6, JUN, JUND, KAT8, KDM1A, KDM1B, KDM3A, KHDRBS1, KHSRP, KIF1C, KLF2, KLF5, KRR1, KSR1, LARP4, LARP7, LGALS3, LHCGR, LIN28B, LMNB1, LSM11, MAGOH, MAK16, MAP2K1, MAPK1, MAPK14, MARK2, MATR3, MAX, MBNL1, MCAM, MCM2, METAP2, MITF, MSI2, MYBL2, MYC, MYCN, NAA15, NCBP2, NCOR2, NELFA, NELFB, NELFCD, NELFE, NFX1, NFYA, NIP7, NKRF, NME2, NMI, NMNAT1, NOL12, NONO, NPM1, NR2F2, NRP2, NUFIP2, NUP35, NUSAP1, PA2G4, PABPC1, PABPC4, PABPN1, PAPOLA, PARN, PAX3, PCBP1, PCBP2, PCGF2, PCNA, PES1, PHF6, PIAS1, PIK3CB, PKM, PNPT1, POLR2A, POLR2G, POLRMT, PPIG, PPIL4, PPP1R8, PRPF6, PRPF8, PSIP1, PTBP1, PTK2, PUF60, PUM1, PUM2, PUS1, QKI, RACK1, RALA, RARA, RAVER1, RB1, RBFOX2, RBL2, RBM15, RBM17, RBM22, RBM25, RBM27, RBM3, RBM34, RBM39, RBM47, RCC2, RECQL, RELA, RNF185, RO60, RPL23A, RPLP0, RPS10, RPS19, RPS2, RPS3, RPS3A, RPS5, RRP9, RTF1, SAFB2, SART3, SBDS, SCYL1, SDC1, SERBP1, SF1, SF3B4, SFPQ, SHISA2, SIN3A, SINHCAF, SKP2, SLBP, SLC2A3, SLC44A5, SLTM, SMAD7, SMARCA2, SMN1, SMNDC1, SNCA, SND1, SNRNP200, SOX2, SP1, SP100, SPDEF, SQSTM1, SRA1, SRFBP1, SRP68, SRSF1, SRSF4, SRSF5, SRSF7, SRSF9, SSB, SSRP1, STAT1, STAT3, STAT5B, STAT6, STAU1, STIP1, SUB1, SUCLG1, SUDS3, SUGP2, SUPT6H, SUPV3L1, TAF15, TARDBP, TCEA1, TELO2, TET1, TFAP2C, TFIP11, TIA1, TIAL1, TIMP2, TMPRSS6, TNRC6B, TOP2A, TOP2B, TP53, TRA2A, TRIB1, TRIM56, TRIP6, TUFM, TWIST1, U2AF1, U2AF2, UBE2L3, UCHL5, UHRF1, UPF2, UTP18, VEGFC, WASF3, XBP1, XIAP, XPO5, XRCC5, XRCC6, XRN2, YAP1, YBX3, YTHDC2, ZNF217, ZRANB2
